Source: Rummagene, which extracts columns of genes from supplementary tables. Genes are given as human symbols even where the study used another organism, and not in the table's order.

Genes (10): B3GAT1, CD14, CD163, CD4, CD68, CD86, CD8A, FCGR3B, ITGAX, PECAM1
Column: v1.xml-Table_2-Immune

Genes (7): CCR4, CCR5, CCR7, CD274, FOXP3, GZMB, LAG3
Column: v1.xml-Table_2-Function

Genes (19): B3GAT1, CCR4, CCR5, CCR7, CD14, CD163, CD274, CD4, CD68, CD86, FCGR3B, GPC3, ICOS, ITGAX, KLRB1, LAG3, PECAM1, PLIN2, YAP1
Column: 12935_2026_4415_MOESM4_ESM.pdf-0-Target

Paper: PMC13637244
